Paper: PMC7500530
Gene lists read by software from the paper's tables and supplementary files (Rummagene). Names were converted to human gene symbols, whatever the organism studied; row order is not kept.

Column: v1.xml-Table_1-Method
Genes (5): SPR, PSORS1C2, EDN2, ELK3, SP3
